Paper: PMC12159926
Source: Rummagene, which extracts columns of genes from supplementary tables. Genes are given as human symbols even where the study used another organism, and not in the table's order.

Column: main.nxml-Table_1-Formulation
Genes (5): MYOZ3, MITF, CLSTN2, SOX10, PAX3
